Paper: PMC7328914
Gene lists read by software from the paper's tables and supplementary files (Rummagene). Names were converted to human gene symbols, whatever the organism studied; row order is not kept.

Column: CHAOEH-000030-061108_1.nxml--Unnamed_2
Caption: In **Table II**  The ten most anomalous countries in progression from cases to deaths as defined by their anomaly score from Sec. IV and a lag of τ = 16. AE: United Arab Emirates, AT: Austria, AU: Australia, BD: Bangladesh, BE: Belgium, BY: Belarus, CA: Canada, CN: China, DE: Germany, DO: Dominican Republic, ES: Spain, FR: France, ID: Indonesia, IE: Ireland, IL: Israel, IN: India, IR: Iran, IT: Italy, JP: Japan, KR: South Korea, ME: Mexico, MY: Malaysia, NL: Netherlands, NO: Norway, QA: Qatar, SG: Singapore, SW: Sweden, TR: Turkey, UA: Ukraine, UK: United Kingdom, US: United States, ZA: South AfricaA2UKDOJPSGIRESQA
Genes (5): UCK2, CTSC, STS, INSR, ART4
